Paper: PMC7216755
Gene lists read by software from the paper's tables and supplementary files (Rummagene). Names were converted to human gene symbols, whatever the organism studied; row order is not kept.

Column: v1.xml-TABLE_1-Unnamed_0
Genes (12): CD34, CD38, CD58, CD22, ANPEP, TFRC, MME, CD24, CD33, PTPRC, CD19, IL3RA
